Paper: PMC4082746
Gene lists read by software from the paper's tables and supplementary files (Rummagene). Names were converted to human gene symbols, whatever the organism studied; row order is not kept.

Column: v1.xml-Table_2-Gene
Genes (19): JAKMIP3, CYC1, CCDC154, RHBDF1, MYO3B, CDH4, PRDM9, C2orf81, PLPP2, STMP1, TNXB, IQCN, MAP3K1, ESRRG, SLC6A3, ELOA2, CHPF, PCNT, AGAP2

Column: v1.xml-Table_3-Gene
Genes (6): RHBDF1, PRDM9, ELOA2, ESRRG, CDH4, MYO3B
